Paper: PMC9619353 (part 2 of 2)
Gene lists read by software from the paper's tables and supplementary files (Rummagene). Names were converted to human gene symbols, whatever the organism studied; row order is not kept.

Column: mmc8.xlsx-Annotation-Gene_Symbol
Caption: Supplementary Table 8Gene ontologies of linear and wave ARGs in comparison
Genes (1697): AAGAB, AANAT, AAR2, ABCA7, ABCC1, ABCC3, ABHD2, ABI3, ABLIM1, ABTB1, ABTB3, ACAD9, ACAP1, ACAP2, ACOX3, ACRBP, ACSL1, ACSS1, ACTB, ACTR2, ACTR3, ACVR1, ACVR1B, ACYP1, ADAM17, ADAM19, ADAM9, ADCK1, ADCY4, ADGRA3, ADGRE5, ADGRG1, ADGRG3, ADH5, ADHFE1, ADIPOR2, AFG2B, AGO1, AGO4, AGPAT5, AIRIM, AK5, AKAP19, AKIRIN1, AKR1B1, ALAS2, ALDH9A1, ALG5, ALKBH4, ALKBH7, ALKBH8, ALPK3, ALPL, AMIGO2, ANAPC11, ANKLE2, ANKMY1, ANKRD18A, ANKRD33B, ANKRD36B, ANKRD37, ANKRD40, ANKRD9, ANKS1A, ANKZF1, ANO10, ANXA1, ANXA3, AP3S1, APBA1, APBA3, APBB1IP, APBB3, APCDD1, APOO, AREG, AREL1, ARFGAP3, ARHGAP30, ARHGEF2, ARHGEF37, ARL13B, ARL15, ARL4C, ARL5B, ARMC5, ARPC5L, ARRB1, ASB3, ASCC1, ASCL2, ASTE1, ASXL2, ATAD2B, ATAD3A, ATF6, ATG10, ATG4B, ATMIN, ATOSB, ATP11A, ATP1B1, ATP1B3, ATP2C2, ATP5MK, ATP5PF, ATP6V0A1, ATP6V0E1, ATP6V1E1, ATP8A1, ATP8B2, ATXN10, AURKA, AXIN1, B4GALT5, B4GALT7, BACE2, BACH1, BACH2, BAG1, BANP, BASP1, BATF3, BAZ1A, BAZ2B, BCL10, BCL2L13, BCLAF1P2, BCORL1, BEX1, BEX4, BFSP2, BIK, BIN2, BIN3, BNIP2, BRD7, BRD9, BRMS1, BTF3, BTNL8, BUB3, BUD31, C11orf21, C12orf42, C12orf75, C14orf119, C15orf61, C16orf54, C1QB, C1QTNF7, C1RL, C2CD5, C2orf81, C5AR1, C5orf24, C5orf63, C9orf153, C9orf72, CA1, CA2, CABP4, CACYBP, CALM1, CALM3, CALU, CAMK4, CAMKMT, CAP1, CAPN2, CAPN5, CAPN7, CAPNS1, CAPS, CASC3, CASK, CAT, CATSPERD, CBL, CBLIF, CBR4, CCDC102B, CCDC106, CCDC117, CCDC12, CCDC13, CCDC142, CCDC15, CCDC17, CCDC25, CCDC34, CCDC50, CCDC71, CCDC88C, CCND3, CCNG1, CCNY, CCNYL1, CCR2, CCR7, CCSAP, CCT2, CD164, CD19, CD2, CD24, CD244, CD33, CD3D, CD3E, CD4, CD44, CD47, CD69, CD74, CD79A, CD80, CD81, CD86, CD9, CD96, CDC25B, CDC34, CDC37, CDC42EP4, CDCA4, CDCA7L, CDK15, CDK17, CDK2AP2, CDK6, CDPF1, CDS2, CEACAM3, CEBPB, CEBPE, CEBPG, CEMIP, CENPE, CENPO, CENPW, CEP120, CEP128, CEP135, CEP78, CEP95, CERS6, CFAP20, CFAP97, CFLAR, CGAS, CGRRF1, CHCHD1, CHCHD2, CHD4, CHD8, CHMP1A, CHMP3, CHMP7, CHN2, CHP1, CHST15, CHTF8, CITED2, CKAP4, CLDN15, CLEC18A, CLEC18B, CLEC1B, CLEC2B, CLEC4C, CLEC4G, CLHC1, CLIC4, CLTRN, CLU, CMTM2, CMTM3, CNBP, CNRIP1, COASY, COG3, COL13A1, COL4A2, COL7A1, COLGALT2, COPS3, COPS4, COPS9, COQ10A, COQ4, COQ7, CORO2B, COTL1, COX19, COX4I1, COX5A, COX7C, COXFA4, CPNE2, CPOX, CPT1A, CR1, CREB3L4, CREBBP, CREBL2, CRELD1, CRISPLD2, CROT, CRYGS, CSF3R, CSNK1A1L, CSPP1, CST7, CSTA, CTBP2, CTNND2, CTSC, CTSG, CTSS, CTTN, CTU2, CUL4B, CUX2, CXCL1, CXCL8, CXCR2, CYB561D1, CYB5R4, CYBA, CYBC1, CYP20A1, CYSLTR2, CYTH4, DAP3, DARS1, DCAF17, DCK, DCP1A, DCP1B, DCP2, DCTD, DCTN2, DCXR, DDX20, DDX54, DDX56, DDX60L, DEF6, DENND1A, DENND1B, DENND5A, DENR, DEPDC1B, DGKA, DGKH, DGKZ, DGLUCY, DHFR2, DHX36, DKK3, DLG3, DLGAP3, DMXL1, DNAAF1, DNAH14, DNAH9, DNAJA1, DNAJC15, DNAJC17, DNAJC19, DNAJC2, DNAJC6, DNAJC8, DNAL1, DNM1L, DNMBP, DOCK10, DOK2, DPEP3, DPH5, DPY19L2, DPY19L3, DPYSL2, DPYSL5, DRC7, DROSHA, DSN1, DTHD1, DTX3L, DTYMK, DUSP3, DVL1, DYNC2I1, DYNC2LI1, DYNLL1, DYRK1A, DYRK2, DYSF, DYTN, E2F4, EEF1A1, EEF1B2, EEF2, EEFSEC, EEIG1, EFCAB14, EFHD2, EHD1, EIF1AY, EIF2B2, EIF3G, EIF4A2, EIF5AL1, EIF5B, EIPR1, ELK4, ELMO3, EMC4, EMC7, ENDOD1, ENGASE, ENKD1, ENO3, ENOPH1, ENTPD1, ENTPD4, ENTPD5, ENTPD6, EPAS1, EPB41L2, EPB41L3, EPC1, EPHA1, EPHA4, EPHX2, EPN1, EPRS1, EPS15L1, ERAL1, ERCC2, ERCC3, ERG, ERGIC3, ERP27, ESD, ETHE1, ETS1, ETV6, EXOC1, EXOC8, EXOSC1, EZH1, EZR, FAIM, FAM114A1, FAM120A, FAM120B, FAM167A, FAM168A, FAM174B, FAM177B, FAM184B, FAM193A, FAM209B, FAM20B, FAM3A, FAM53A, FAM78A, FAM81B, FANCA, FANCD2, FBP1, FBXL18, FBXL4, FBXO41, FBXW8, FCER1A, FCHO2, FCHSD2, FCMR, FCRL2, FCRL6, FEM1B, FERMT3, FGF13, FGFBP2, FGFR1OP2, FHIP1A, FIBP, FICD, FILIP1, FIS1, FKBP1C, FKBP5, FKBP8, FLNA, FLNB, FMNL1, FN1, FN3KRP, FOXP4, FPR1, FRMD4A, FRMD8, FUS, FXN, FXYD5, FYN, FYTTD1, FZR1, G6PD, GADD45B, GADD45GIP1, GANAB, GAR1, GAREM2, GAS2, GAS2L3, GAS6, GASK1B, GCC1, GCN1, GDI2, GEMIN4, GFM1, GFOD2, GLB1L2, GLI1, GLT1D1, GLUL, GMEB1, GMPR, GNAI2, GNB2, GNG11, GNPTG, GOLGA2, GOLGA7, GOLPH3, GOLPH3L, GOPC, GP9, GPA33, GPM6B, GPR3, GPRIN3, GRAMD1C, GRB14, GRIA1, GRK3, GSDMB, GSE1, GSR, GTF2F2, GTF3A, GTF3C3, GTF3C6, GTPBP2, GUK1, GYPC, GZMA, H2AZ2, H2BC21, H2BC5, H3-3A, HACD4, HACL2, HADH, HBA1, HBQ1, HBS1L, HCK, HDAC10, HDAC6, HDAC8, HDDC2, HDHD2, HDHD5, HEATR4, HEBP1, HECTD1, HECTD4, HEMK1, HERPUD2, HEXB, HINT1, HIP1, HLA-A, HMGCL, HMGN1, HMGN2, HMGN3, HMGN4, HMGN5, HMGXB4, HNRNPDL, HNRNPH2, HNRNPM, HOMER1, HOOK3, HOPX, HPCAL4, HS1BP3, HS6ST3, HSBP1, HSP90B1, HSPA12B, HSPA13, HSPA4, HSPA5, HSPB8, HYAL1, ICA1L, ICAM1, ICAM2, ICE2, ICOS, IDH3A, IDI1, IER5, IFNGR2, IFT74, IGF2R, IGFBP3, IL17RB, IL17REL, IL1RN, IL27, IL2RB, IL2RG, IL6ST, IL7R, ILF3, IMPDH2, ING5, INTS8, INVS, IQCE, IQGAP1, IRF1, ISCU, ISG20L2, ITGA2B, ITGB5, ITM2B, ITPKB, ITPKC, ITPRIPL1, JADE1, JAKMIP1, JAM3, JPH4, JUP, KANSL2, KATNA1, KCMF1, KCNIP4, KCNJ15, KCNK6, KCNN4, KCNQ1, KCNQ5, KCTD10, KCTD18, KCTD5, KCTD6, KDM3A, KIAA2013, KIF13B, KIF20B, KIFC3, KLF12, KLF6, KLHDC8B, KLHL23, KLHL24, KLHL36, KLHL8, KLRB1, KLRD1, KLRF1, KLRG1, KMT5A, KNL1, KPNA2, KPNA3, KRABD3, KRT18, KTN1, LAGE3, LAMA5, LAMTOR2, LAMTOR3, LAMTOR4, LAS1L, LCK, LCMT2, LCP2, LDAF1, LDHB, LDLR, LDLRAP1, LEF1, LEPROTL1, LGALS1, LGALS2, LGALS8, LILRB2, LIMD2, LIMK2, LIMS1, LIN52, LITAF, LMNA, LMNB1, LMNB2, LMO2, LMO7, LOXL1, LPAR3, LPXN, LRP2, LRP8, LRRC32, LRRC37A3, LRRC37B, LRRC45, LRRC47, LRRK1, LSM1, LSM4, LSM6, LSP1, LTA4H, LTAP1, LTBP2, LTK, LUC7L, LY86, LYAR, LYN, LYRM1, LYZ, LZTFL1, MAF, MAN1A1, MAN2A2, MANBAL, MAP1LC3B, MAP3K12, MAP3K2, MAP4K4, MAP7D2, MARCKS, MARCKSL1, MARK4, MBD2, MBLAC2, MBNL1, MBOAT2, MCCC2, MCF2, MCF2L2, MCTP2, MCTS1, MDFIC, MDN1, MEA1, MECOM, MED1, MED18, MED4, MEF2D, MEGF9, MEIS1, MFNG, MFSD2A, MGAT4A, MGAT4C, MGLL, MGST1, MGST3, MIA3, MICU3, MID1, MIDN, MIF4GD, MIMS1, MIMS2, MINPP1, MISO1, MLF1, MLF2, MLKL, MMD, MMGT1, MMP25, MMP8, MMRN1, MOB4, MOK, MORC3, MOSMO, MOSPD2, MPO, MPV17L2, MRPL1, MRPL14, MRPL24, MRPL57, MRPL58, MRPS15, MRPS18C, MRPS33, MRPS5, MRPS9, MSL1, MSRB3, MT-ATP6, MT-CO1, MT-CO2, MT-CO3, MT-CYB, MT-ND2, MT-ND3, MT-ND5, MT-ND6, MT1E, MTA2, MTF1, MTFR1, MTM1, MTMR1, MTRF1L, MTURN, MTX2, MXD1, MXRA7, MYADM, MYBPH, MYG1, MYL12B, MYL6, MYLIP, MYO1F, MYO9B, MYT1L, MZB1, MZT2B, NAA20, NAA25, NAA35, NAA40, NACA, NACC1, NAE1, NAIF1, NAMPT, NARF, NAT9, NBN, NCALD, NCAM1, NCAPG2, NCF1, NCF4, NCOA4, NCOA6, NCOR2, NDFIP1, NDRG1, NDUFA12, NDUFA8, NDUFB10, NDUFB5, NDUFB6, NDUFS3, NDUFS6, NDUFS8, NECAB2, NEDD4, NEFL, NELL2, NEMP1, NEO1, NET1, NFAM1, NFAT5, NFATC1, NFIB, NFYC, NHERF1, NIBAN1, NIBAN2, NIBAN3, NIPAL3, NIPSNAP3B, NISCH, NIT2, NKG7, NLGN4Y, NLRP3, NMB, NME3, NMNAT2, NMUR1, NOL9, NOP2, NOP53, NOSIP, NPM1, NPTXR, NQO1, NQO2, NR3C2, NRCAM, NRGN, NRL, NSMCE4A, NT5C2, NT5E, NTNG1, NTPCR, NTRK2, NUCB2, NUCKS1, NUDT1, NUDT15, NUDT19, NUMB, NUP160, NUP205, NUP35, NUP98, NXT2, OARD1, OBI1, OBSCN, OCEL1, OCIAD2, ODF2L, OFD1, OGDH, OPA3, ORM1, ORM2, OSGEP, OSM, OSTF1, OTUD3, OXA1L, OXLD1, P2RX7, P2RY2, PABPC1, PABPC3, PABPC4, PACRG, PACS2, PACSIN2, PADI2, PAFAH1B2, PAK1IP1, PANK2, PAPPA, PARP2, PARP9, PARPBP, PASK, PAXBP1, PBXIP1, PCBP3, PCED1A, PCSK5, PDAP1, PDCD10, PDCD2, PDE3B, PDE4DIP, PDGFRB, PDK3, PDK4, PDZD11, PEBP1, PELI1, PER1, PEX16, PEX26, PEX39, PF4, PFDN1, PFDN5, PFN1, PGBD2, PGGHG, PGGT1B, PGK1, PGM2L1, PGRMC2, PHETA1, PHF14, PHF2, PHF20L1, PHF21A, PHYH, PIAS1, PICALM, PIEZO1, PIGT, PIGX, PIK3CB, PIK3IP1, PILRA, PIM3, PIP5K1A, PISD, PKIG, PLAAT4, PLAC8, PLAC9, PLAG1, PLAGL1, PLAUR, PLCD3, PLCXD2, PLEK, PLEKHA5, PLEKHF1, PLIN5, PLXNA4, PLXNC1, PMFBP1, PMPCB, PMVK, PNRC1, POGLUT3, POLD2, POLK, POLR1E, POLR2K, POLR2M, POLR3GL, POMGNT1, POMGNT2, POP4, PORCN, POU2F2, PPBP, PPFIBP2, PPIA, PPM1B, PPM1F, PPM1G, PPP1R14C, PPP2CB, PPP3CA, PPP4R2, PPP4R3B, PPP6R2, PQBP1, PRAP1, PRDM4, PRF1, PRKACA, PRKAR2A, PRKAR2B, PRKCA, PRKCZ, PRKD2, PRKN, PRMT2, PRMT3, PRNP, PRPF4, PRR14L, PRR7, PRRG4, PRSS23, PRTFDC1, PRXL2A, PSKH1, PSMB4, PSMC2, PSMD14, PSME1, PTAFR, PTCD3, PTCH1, PTER, PTGDR, PTGS2, PTK6, PTPN4, PTPN7, PTPRJ, PYCARD, PYROXD1, QPRT, QTRT1, R3HDM4, RAB11A, RAB21, RAB29, RAB4A, RACK1, RAF1, RALB, RALGPS2, RAMP1, RANBP2, RANGAP1, RAP1B, RAP1GAP, RAP2A, RASA1, RASGEF1A, RASGRP1, RASSF2, RB1CC1, RBBP6, RBM26, RBM44, RBM47, RBPMS2, RC3H1, RCAN3, RCBTB2, RDH14, REL, RELA, RELB, RELT, RETREG1, RETREG3, REV1, RFC5, RFLNA, RFTN1, RFX7, RGCC, RGPD2, RGS18, RGS3, RHOA, RHOC, RHOG, RHPN1, RINT1, RMI2, RNASE2, RNASEH1, RNASEH2B, RNASEH2C, RNF10, RNF113A, RNF121, RNF130, RNF141, RNF144B, RNF149, RNF150, RNF175, RNF32, ROR1, RPA3, RPL10, RPL10A, RPL11, RPL12, RPL13, RPL13A, RPL14, RPL18, RPL19, RPL21, RPL22, RPL22L1, RPL23, RPL23A, RPL24, RPL27A, RPL28, RPL29, RPL3, RPL30, RPL31, RPL34, RPL36, RPL36AL, RPL37, RPL37A, RPL38, RPL39, RPL4, RPL6, RPL8, RPL9, RPLP0, RPLP1, RPLP2, RPN2, RPP30, RPS11, RPS12, RPS13, RPS14, RPS15, RPS15A, RPS16, RPS19, RPS2, RPS20, RPS21, RPS23, RPS24, RPS27, RPS27A, RPS29, RPS3, RPS4Y1, RPS5, RPS6, RPS6KB1, RPS6KC1, RPS6KL1, RPS7, RPS8, RPSA, RPUSD1, RRAGC, RRP1B, RSL1D1, RTCA, RTL8A, RTN4, RTRAF, RTTN, RUFY2, RUNDC3B, RWDD2A, S100A10, S100A4, S100A6, S100A8, S100A9, S100P, S1PR4, SAMD1, SAMSN1, SARAF, SASH3, SBDS, SBK1, SC5D, SCAMP1, SCAMP5, SCAND1, SCAPER, SCCPDH, SCNN1D, SCP2, SCRN1, SCYL1, SDC4, SDCBP, SDCBP2, SDF4, SDHB, SEC13, SEC16A, SEC22C, SEC23B, SEC24A, SEC31A, SEC61B, SECTM1, SELENOI, SEMA3B, SEMA3E, SENP1, SENP2, SERBP1, SERINC3, SERPINB1, SESN1, SETD3, SEZ6L, SF3A3, SF3B2, SF3B6, SFPQ, SGCB, SGCD, SH2D2A, SH2D3C, SH3BGRL2, SH3BGRL3, SH3GLB1, SHARPIN, SHKBP1, SHOC1, SHPRH, SHROOM3, SIRPG, SKA3, SKAP2, SLA2, SLAMF7, SLC10A1, SLC12A2, SLC12A4, SLC15A4, SLC19A2, SLC20A2, SLC24A3, SLC25A10, SLC25A12, SLC25A20, SLC25A23, SLC25A24, SLC25A37, SLC25A38, SLC25A40, SLC26A7, SLC27A6, SLC30A8, SLC35D1, SLC35F5, SLC38A1, SLC39A13, SLC39A6, SLC45A1, SLC45A3, SLC4A1, SLC50A1, SLC5A6, SLC6A12, SLC9A8, SLF2, SLX4IP, SMAD5, SMAD7, SMAP2, SMARCC1, SMC6, SMS, SMTNL1, SMURF1, SNAPC4, SNRNP35, SNRPB2, SNRPD1, SNRPG, SNRPN, SNU13, SNUPN, SNX20, SNX9, SOBP, SOCS3, SOD1, SOD2, SORBS3, SORL1, SOX5, SPCS1, SPDYE3, SPECC1, SPEG, SPESP1, SPOCK2, SPPL2B, SPSB2, SPTLC2, SPX, SRC, SRD5A1, SREBF1, SRGN, SRM, SRSF11, SRSF7, SSR2, SSRP1, SSX2IP, ST13, ST14, ST3GAL4, ST6GAL1, ST6GALNAC3, STAMBPL1, STARD7, STARD8, STEAP1B, STK11, STK26, STOM, STRBP, STX11, STX18, STX4, STX8, STXBP4, STYXL1, SUCLG2, SUN2, SUSD3, SVEP1, SVIL, SWSAP1, SWT1, SYT11, SYT2, TAB3, TAF1, TAF12, TAF5, TAF7, TAFA5, TAGLN2, TALDO1, TASOR, TATDN3, TBC1D16, TBC1D4, TBC1D5, TBCA, TBCK, TBXA2R, TCAIM, TCEANC2, TCERG1, TCF7, TCF7L2, TCL1A, TCP1, TECPR2, TEPSIN, TERF1, TES, TESC, TESPA1, TEX10, TEX29, TFDP2, TFR2, TG, TGFBR3, TGOLN2, THBS4, THOC6, THYN1, TIGIT, TIMCC, TIMM23B, TIMM50, TJP2, TLDC2, TLE2, TLE3, TLE4, TLR1, TLR3, TMED3, TMED9, TMEM120A, TMEM129, TMEM134, TMEM154, TMEM156, TMEM185A, TMEM201, TMEM234, TMEM238, TMEM245, TMEM259, TMEM263, TMEM40, TMEM51, TMEM9B, TMIGD2, TMIGD3, TMSB4X, TMUB1, TNFAIP8, TNFRSF13B, TNFRSF13C, TNFSF8, TNNT3, TNS3, TOB2, TOMM7, TOMM70, TOR2A, TOX, TPGS1, TPM3, TPT1, TRABD2A, TRAF6, TRAM2, TREML2, TRERF1, TRIP10, TRMT10C, TRMT61B, TRPC3, TRUB1, TSC22D3, TSHZ2, TSLIG3A, TSPAN32, TSPAN9, TSR2, TSSK3, TST, TTBK2, TTC1, TTC13, TTC21A, TTC32, TTC39B, TTC39C, TTF2, TTLL4, TUB, TUBA1A, TUBB1, TUBB2A, TVP23B, TWNK, TXNDC11, TXNIP, TXNL1, TXNRD1, TXNRD2, TYMP, TYW2, UBALD2, UBAP2L, UBASH3A, UBE2B, UBE2D1, UBE2D3, UBE2E3, UBE2G1, UBE2G2, UBE2L3, UBE2N, UBE3A, UBLCP1, UBTD1, UBXN11, UBXN6, UBXN7, UGP2, UGT8, ULK3, UMODL1, UPP1, UQCC2, UQCRB, UQCRH, URGCP, USP10, USP12, USP22, USP24, USP3, USP37, USP4, USP40, USP44, USPL1, UTP15, UTY, UVRAG, UXT, VASP, VDAC2, VEGFB, VIM, VIPR1, VIPR2, VKORC1L1, VMA21, VPS16, VPS25, VPS26A, VPS26B, VPS29, VPS36, VPS45, VSIG4, VXN, WARS2, WBP4, WDR3, WDR5B, WDR89, WIPF2, WNK2, WSCD1, WWP1, XPC, XPO4, XPO7, XRCC6, YPEL5, YWHAH, YWHAQ, ZBED5, ZBTB10, ZBTB14, ZBTB16, ZBTB20, ZBTB35, ZBTB38, ZBTB42, ZBTB49, ZC3H12B, ZC3H6, ZDHHC1, ZDHHC15, ZDHHC18, ZEB1, ZFAND6, ZFHX3, ZFP14, ZFP2, ZFP3, ZFP36L1, ZFP36L2, ZFP92, ZFPM1, ZFR2, ZFY, ZFYVE16, ZKSCAN8, ZMIZ2, ZNF107, ZNF117, ZNF14, ZNF142, ZNF148, ZNF155, ZNF185, ZNF263, ZNF264, ZNF266, ZNF268, ZNF274, ZNF276, ZNF28, ZNF324, ZNF33B, ZNF345, ZNF358, ZNF396, ZNF41, ZNF438, ZNF512B, ZNF518A, ZNF524, ZNF528, ZNF554, ZNF562, ZNF563, ZNF565, ZNF569, ZNF582, ZNF589, ZNF596, ZNF599, ZNF639, ZNF641, ZNF658, ZNF682, ZNF699, ZNF704, ZNF710, ZNF75A, ZNF773, ZNF782, ZNF793, ZNF83, ZNF84, ZNG1E, ZNRF3, ZP3, ZRANB1, ZSCAN25, ZSWIM4, ZXDA, ZZEF1, ZZZ3

Column: mmc7.csv--waveUP
Caption: Supplementary Table 7List of Wave ARGs
Genes (379): ABHD2, ABTB1, ABTB3, ACAP1, ACAP2, ACSL1, ACTB, ADAM17, ADCY4, ADGRA3, ADIPOR2, AKAP19, ALAS2, ALPK3, ALPL, ANKRD33B, ANKRD9, ANO10, APBB3, APCDD1, AREL1, ARHGEF2, ARL13B, ATAD2B, ATF6, ATG4B, ATOSB, ATP2C2, ATP6V0A1, ATP6V1E1, ATP8A1, ATXN10, AURKA, B4GALT5, BACH1, BAG1, BANP, BASP1, BAZ1A, BAZ2B, BTNL8, BUD31, C9orf153, C9orf72, CA1, CALM3, CALU, CASC3, CATSPERD, CBL, CCDC102B, CCDC13, CCDC142, CD80, CDC34, CDK15, CDS2, CEBPB, CEBPG, CFLAR, CHD4, CHMP1A, CHP1, CHST15, CKAP4, CLIC4, CLTRN, CLU, CMTM2, COASY, COG3, COPS4, COQ7, CPOX, CRISPLD2, CSF3R, CSNK1A1L, CSTA, CUX2, CYB561D1, CYB5R4, CYBA, CYTH4, DCP2, DDX56, DENND1A, DENND5A, DKK3, DNAH14, DNAH9, DNAJC8, DNM1L, DPY19L2, DTX3L, DYNC2LI1, DYRK1A, DYSF, EEFSEC, EFHD2, EHD1, ENTPD1, ENTPD4, EPB41L3, ESD, ETV6, EXOC1, EZR, FAM120B, FAM168A, FAM177B, FAM209B, FGF13, FKBP8, FMNL1, FPR1, FYN, G6PD, GADD45B, GANAB, GAS2, GFM1, GLT1D1, GMEB1, GMPR, GNAI2, GNB2, GNG11, GP9, GSR, GTF2F2, GUK1, HBA1, HBQ1, HBS1L, HCK, HDAC10, HDAC6, HEXB, HLA-A, HSPB8, HYAL1, ICAM1, ICE2, IGF2R, IL1RN, IQGAP1, JADE1, JAKMIP1, JAM3, KCMF1, KCNIP4, KIAA2013, KLHL23, KNL1, KPNA3, KTN1, LCP2, LGALS1, LIMD2, LIMK2, LITAF, LMNB1, LRRC45, LSP1, LTA4H, LYN, MAN2A2, MAP3K12, MAP3K2, MAP4K4, MAP7D2, MARCKS, MARK4, MBOAT2, MCF2L2, MCTP2, MEF2D, MGAT4C, MIDN, MMP25, MMP8, MOK, MOSPD2, MT-CO2, MTFR1, MXD1, MYL6, MYO1F, MYO9B, NAMPT, NBN, NCAPG2, NCF1, NCF4, NECAB2, NEDD4, NFAT5, NFIB, NFYC, NISCH, NIT2, NLRP3, NT5C2, NTNG1, NTRK2, NUCKS1, NUMB, NUP205, NUP98, OBI1, OGDH, P2RY2, PACRG, PACSIN2, PADI2, PARP9, PDK3, PDK4, PELI1, PHF21A, PICALM, PIK3CB, PILRA, PIP5K1A, PLAGL1, PLCD3, PLEKHA5, PLXNA4, PMFBP1, POLK, POLR1E, POLR2K, PPBP, PPM1F, PPP4R2, PRAP1, PRKACA, PRKCZ, PRKN, PRPF4, PRR14L, PRRG4, PTAFR, PTER, PTPN7, PYCARD, R3HDM4, RAF1, RAP1B, RAP1GAP, RASSF2, RB1CC1, RBM47, RELA, RELB, RELT, RFLNA, RFTN1, RHOG, RINT1, RNASEH2C, RNF10, RNF121, RNF130, RNF144B, RNF149, RPL11, RPL13, RPL28, RPL29, RPL36, RPL8, RPS11, RPS15, RPS24, RPS5, RPS6KL1, S100A4, S100A8, S100A9, S100P, S1PR4, SAMSN1, SCAND1, SDC4, SDCBP, SDF4, SEC22C, SEC23B, SECTM1, SELENOI, SEMA3E, SERPINB1, SETD3, SEZ6L, SH2D3C, SHKBP1, SHOC1, SKAP2, SLC15A4, SLC24A3, SLC25A10, SLC25A12, SLC25A23, SLC25A37, SLC26A7, SLC27A6, SLC39A13, SLC4A1, SLC6A12, SLC9A8, SNRNP35, SNUPN, SOBP, SPOCK2, SPX, SRC, SRD5A1, SRSF11, STK11, SUN2, SVEP1, SVIL, TAF1, TAF12, TAFA5, TALDO1, TBC1D5, TCAIM, TCF7L2, TECPR2, TEX29, TG, TIMCC, TLE3, TMEM185A, TNFRSF13B, TOB2, TRIP10, TSPAN9, TST, TTC21A, TTC32, TUBB1, TXNRD1, UBALD2, UBE2D1, UBTD1, UBXN6, UBXN7, UMODL1, UQCC2, USP4, VASP, VPS16, VPS26A, WIPF2, WSCD1, ZC3H6, ZDHHC15, ZFAND6, ZFHX3, ZFP36L1, ZFYVE16, ZKSCAN8, ZNF107, ZNF274, ZNF28, ZNF358, ZNF438, ZNF512B, ZNF524, ZNF565, ZNF569, ZNF596, ZNF658, ZNF699, ZNF710, ZSWIM4

Column: mmc7.csv--waveDOWN
Caption: Supplementary Table 7List of Wave ARGs
Genes (573): ABLIM1, ACAD9, ACOX3, ACRBP, ACSS1, ACTR3, ACVR1, ACYP1, ADAM9, ADGRE5, ADH5, AIRIM, AK5, AKR1B1, ALDH9A1, ALG5, ALKBH8, AMIGO2, ANAPC11, ANKLE2, ANKMY1, ANKRD37, ANKZF1, ANXA3, APBA3, APBB1IP, ARL15, ARL4C, ARL5B, ARMC5, ASB3, ASTE1, ATG10, ATMIN, ATP11A, ATP5PF, AXIN1, BATF3, BCL2L13, BEX1, BIN2, BRD7, BRD9, BRMS1, BTF3, BUB3, C15orf61, C1QB, C2CD5, C5orf24, C5orf63, CACYBP, CALM1, CAMK4, CASK, CBR4, CCDC12, CCDC15, CCDC50, CCDC88C, CCNG1, CCR2, CCT2, CD33, CD3D, CD4, CD44, CD47, CD69, CD74, CD81, CD96, CDC25B, CDK6, CEACAM3, CENPW, CEP120, CEP95, CERS6, CFAP97, CGAS, CGRRF1, CHCHD1, CHMP3, CITED2, CLEC18B, CLHC1, CMTM3, COPS9, COQ10A, COQ4, COX19, COX4I1, COX5A, COX7C, CPT1A, CTU2, CXCL1, CXCR2, CYBC1, CYP20A1, DAP3, DARS1, DCAF17, DCK, DCP1A, DCTD, DCXR, DENND1B, DGKH, DNAAF1, DNAJC15, DNAJC2, DOCK10, DPH5, DPYSL2, DPYSL5, DRC7, DROSHA, DSN1, DVL1, DYRK2, DYTN, E2F4, EEF1B2, EFCAB14, EIF2B2, EIF3G, EIF4A2, ELK4, ENO3, ENTPD6, EPC1, EPHA1, EPHA4, EPHX2, EPRS1, ERAL1, ERCC2, ERCC3, ERG, ERP27, ETS1, EZH1, FAIM, FAM114A1, FAM174B, FAM184B, FAM20B, FAM3A, FAM78A, FAM81B, FBXL4, FCER1A, FCMR, FCRL2, FCRL6, FEM1B, FIBP, FICD, FILIP1, FN3KRP, FOXP4, FUS, FXN, FXYD5, FYTTD1, GAR1, GAS6, GCN1, GDI2, GFOD2, GLUL, GOLPH3L, GOPC, GPM6B, GRAMD1C, GRB14, GRK3, GSDMB, GSE1, GTF3A, GTF3C3, GTF3C6, GZMA, H2BC21, HACL2, HDAC8, HDDC2, HDHD2, HEATR4, HECTD1, HEMK1, HERPUD2, HINT1, HMGN1, HMGN3, HMGN4, HMGXB4, HNRNPDL, HNRNPM, HOMER1, HS1BP3, HSP90B1, HSPA5, IL17RB, IL17REL, IL2RB, IL2RG, IL7R, ING5, INVS, ISCU, ITGA2B, ITPKB, JPH4, KANSL2, KCNA3, KCNJ15, KCNK6, KCNQ1, KCNQ5, KCTD6, KDM3A, KLF12, KLHDC8B, KLHL8, KLRB1, KPNA2, LAGE3, LAMTOR2, LCK, LDHB, LEF1, LGALS2, LILRB2, LPXN, LRRC32, LRRC47, LSM1, LSM6, LTK, LYAR, LYZ, LZTFL1, MBLAC2, MBNL1, MCCC2, MCF2, MCTS1, MDFIC, MDN1, MEA1, MED4, MEGF9, MGAT4A, MIA3, MICU3, MIMS2, MLF1, MMRN1, MOSMO, MPV17L2, MRPL1, MRPL14, MRPL24, MRPL57, MRPL58, MRPS15, MRPS33, MRPS9, MT-ATP6, MT-CO1, MT-CO3, MT-CYB, MT-ND2, MT-ND3, MT-ND5, MT-ND6, MTM1, MTMR1, MTX2, MYBPH, MYT1L, NAA20, NACA, NARF, NCALD, NDFIP1, NDUFA12, NDUFB5, NELL2, NEMP1, NIBAN1, NIBAN2, NMB, NME3, NOP2, NOP53, NPM1, NPTXR, NQO1, NR3C2, NRGN, NRL, NSMCE4A, NTPCR, NUCB2, NUDT19, NUP160, NUP35, NXT2, OBSCN, ODF2L, OFD1, ORM2, OSGEP, OTUD3, OXA1L, P2RX7, PABPC1, PAK1IP1, PANK2, PARP2, PCBP3, PCSK5, PDAP1, PDCD10, PDCD2, PDE3B, PEBP1, PEX16, PEX26, PFDN5, PGBD2, PGM2L1, PGRMC2, PHF20L1, PHYH, PIGT, PIGX, PIK3IP1, PKIG, PLAAT4, PLAC9, PLAUR, PLCXD2, PLEK, PLIN5, PLXNC1, PMPCB, POGLUT3, POLR2M, POLR3GL, POMGNT1, POMGNT2, PPIA, PPP2CB, PRKAR2A, PRKCA, PRKD2, PRMT2, PRNP, PRXL2A, PSMB4, PSMC2, PSMD14, PTCH1, PTK6, PTPN4, PYROXD1, QPRT, RACK1, RALGPS2, RANGAP1, RBPMS2, RDH14, REV1, RFC5, RFX7, RGCC, RGPD2, RGS3, RHPN1, RMI2, RNASEH2B, RNF113A, RNF32, RPL10, RPL10A, RPL12, RPL13A, RPL14, RPL18, RPL19, RPL21, RPL22, RPL22L1, RPL23, RPL24, RPL27A, RPL3, RPL30, RPL31, RPL36AL, RPL37A, RPL38, RPL39, RPL4, RPL6, RPLP0, RPLP1, RPLP2, RPS12, RPS13, RPS14, RPS15A, RPS16, RPS19, RPS2, RPS20, RPS23, RPS27, RPS27A, RPS3, RPS4Y1, RPS6, RPS6KC1, RPS7, RPS8, RPSA, RRP1B, RSL1D1, RTCA, RTRAF, SAMD1, SBDS, SC5D, SCAMP1, SCNN1D, SCRN1, SDHB, SEC16A, SEC61B, SF3A3, SFPQ, SH3GLB1, SKA3, SLC10A1, SLC25A38, SLC35F5, SLC38A1, SLC39A6, SLC45A1, SLF2, SLX4IP, SMS, SMTNL1, SMURF1, SNRPB2, SNRPD1, SNRPG, SNU13, SNX9, SOCS3, SORBS3, SPECC1, SPSB2, SRM, SRSF7, SSR2, ST13, ST14, ST3GAL4, ST6GAL1, STK26, STRBP, STX18, STX4, STYXL1, SUCLG2, TAGLN2, TASOR, TBC1D16, TBC1D4, TBCA, TBCK, TCERG1, TCF7, TCL1A, TEPSIN, TEX10, THYN1, TIMM23B, TIMM50, TJP2, TLDC2, TLE2, TMEM134, TMEM201, TMEM234, TMEM245, TMEM259, TMEM9B, TMIGD2, TMUB1, TNFAIP8, TNS3, TOMM7, TOMM70, TOR2A, TOX, TPT1, TRAF6, TRERF1, TRMT10C, TRUB1, TSLIG3A, TSSK3, TTBK2, TTC1, TTC39B, TTC39C, TXNRD2, UBE2B, UBE2G2, UBE2L3, UBE2N, UGP2, UGT8, UQCRB, UQCRH, URGCP, USP24, USP3, USP44, UTY, UXT, VDAC2, VIPR2, VMA21, VPS25, VPS26B, VPS29, VPS36, VPS45, VSIG4, VXN, WNK2, WWP1, XPO7, XRCC6, ZBTB10, ZBTB14, ZBTB20, ZBTB35, ZBTB49, ZDHHC18, ZFP14, ZMIZ2, ZNF117, ZNF14, ZNF142, ZNF264, ZNF266, ZNF33B, ZNF639, ZNF682, ZNF773, ZP3, ZSCAN25, ZZEF1, ZZZ3
